Gene lists read by software from the paper's tables and supplementary files (Rummagene). Names were converted to human gene symbols, whatever the organism studied; row order is not kept.

Genes (13): CCL21, CCN5, CD209, COL4A5, HAPLN1, HLA-DQB1, IRF8, MMP10, MMP13, TNC, TNFRSF8, WNT10A, WT1
Column: v1.xml-Table_3-Name

Paper: PMC5856249
